Source: Rummagene, which extracts columns of genes from supplementary tables. Genes are given as human symbols even where the study used another organism, and not in the table's order.

Genes (19): CREBBP JAK2 RELA HRAS TP53 PIK3R1 IL2 MTOR MAPK1 JAK3 MAPK14 ESR1 LYN PIK3CA HSP90AA1 STAT3 STAT1 EGFR AKT1
Column: fphar-13-999115.nxml--Target
Caption: strong binding activity were distributed in PI3K/AKT and MAPK signaling pathways, as shown in **Table 4**  Molecular docking resultsAKT1MAPK1HSP90AA1RELAPIK3CAPIK3R1MAPK14STAT3STAT1

Genes (9): HSP90AA1 PIK3CA PIK3R1 MAPK14 AKT1 MAPK1 STAT1 STAT3 RELA
Column: fphar-13-999115.nxml--Target_name
Caption: strong binding activity were distributed in PI3K/AKT and MAPK signaling pathways, as shown in **Table 4**  Molecular docking resultsAKT1MAPK1HSP90AA1RELAPIK3CAPIK3R1MAPK14STAT3STAT1

Paper: PMC9530632
